Paper: PMC11253364
Gene lists read by software from the paper's tables and supplementary files (Rummagene). Names were converted to human gene symbols, whatever the organism studied; row order is not kept.

Column: 12938_2024_1264_MOESM1_ESM.pdf-0-Unnamed_0
Genes (21): CRP, DSC1, HABP2, C1QA, XPNPEP1, APOL1, DSG1, IGF2, KPLCE, APOC4, APOF, APOC2, SLC25A6, CFHR5, APOB, DCD, IGFBP4, KNG1, SERPINA10, APOC3, KLKB1
